Paper: PMC11063690
Gene lists read by software from the paper's tables and supplementary files (Rummagene). Names were converted to human gene symbols, whatever the organism studied; row order is not kept.

Column: can-23-1183_supplementary_table_2_suppst2.xlsx-Sheet1-Unnamed_1
Genes (10): CD14, CD33, CD4, CD68, FAP, FUT4, MCAM, PECAM1, THY1, VIM

Column: can-23-1183_supplementary_table_3_suppst3.xlsx-sheet_A-Unnamed_0
Genes (799): A2M, AAMDC, ACTA2, ACTG1, ACTN1, ACTR10, ADAM12, ADAMTS1, ADAMTS12, ADAMTS2, ADH5, ADIRF, AEBP1, AKAP12, ANAPC11, ANGPTL2, ANKRD10, ANTXR1, ANXA2, ANXA5, ANXA6, AOPEP, AP2M1, AP2S1, AP3S1, APEX1, APOD, APOL1, APP, ARF1, ARF4, ARID5B, ARL1, ARL2, ARL3, ARLN, ARMCX3, ARPC1A, ASPN, ATOX1, ATP5F1A, ATP5F1B, ATP5F1C, ATP5MC1, ATP5MC3, ATP5ME, ATP5MF, ATP5MK, ATP5PD, ATP5PF, ATP5PO, ATP6AP2, ATP6V0E1, ATRAID, AUP1, AXL, BAD, BANF1, BDH2, BEX3, BGN, BICC1, BMP1, BNIP3L, BPGM, BRK1, BSG, BST2, BTF3, C11orf58, C11orf96, C12orf57, C19orf53, C1QTNF6, C1R, C1S, C1orf54, C3, C5orf15, CALD1, CALM2, CALR, CALU, CAMLG, CAPZB, CARHSP1, CAV1, CAV2, CAVIN1, CAVIN3, CBX6, CCDC102B, CCDC80, CCL2, CCN1, CCN2, CCPG1, CCS, CCT7, CD151, CD248, CD276, CD59, CD63, CD82, CD99, CDH11, CDK4, CERCAM, CES1, CFDP1, CFH, CFI, CHCHD2, CHD9, CHID1, CHMP2A, CHMP5, CHN1, CHPF, CIRBP, CISD1, CKAP4, CLIC4, CLU, CNBP, CNIH1, CNN2, CNN3, CNPY2, COL10A1, COL11A1, COL12A1, COL14A1, COL15A1, COL16A1, COL18A1, COL1A1, COL1A2, COL3A1, COL4A1, COL4A2, COL5A1, COL5A2, COL6A1, COL6A2, COL6A3, COL8A1, COPE, COPS6, COPS7A, COPS8, COPS9, COX5B, COX7A1, COX7A2L, COXFA4, CPE, CPQ, CRABP2, CRIP2, CRISPLD2, CRTAP, CRYAB, CSNK2B, CSRP1, CSRP2, CTDSP2, CTHRC1, CTNNB1, CTSA, CTSB, CTSK, CTSL, CTTN, CUEDC2, CUTA, CYB5R3, CYBRD1, CYSTM1, CZIB, DAAM1, DAB2, DAD1, DCN, DCTN2, DCTN3, DDAH2, DDR2, DDX1, DEGS1, DEPP1, DIO2, DKK3, DNAJC15, DPT, DPYSL2, DPYSL3, DST, DSTN, DYNC1I2, DYNLL1, DYNLRB1, DYNLT1, ECM1, ECM2, EDF1, EDNRA, EEF2, EFEMP1, EFEMP2, EGFL6, EGR1, EHD2, EID1, EIF3I, EIF4A1, EIF4E2, ELN, ELOB, ELOC, EMC4, EMC7, EMP1, ENAH, ENO1, EPAS1, EPB41L2, EPHX1, EPSTI1, ERCC1, ERGIC3, ERH, ERLEC1, ESD, ETHE1, F2R, FAM114A1, FAM162A, FAP, FBLIM1, FBLN1, FBLN2, FBLN5, FBN1, FERMT2, FGF7, FGFR1, FHL1, FHL2, FIBIN, FILIP1L, FIS1, FKBP10, FKBP2, FKBP7, FKBP9, FMO2, FMOD, FN1, FOS, FRMD6, FRZB, FSTL1, FUNDC2, FXYD1, FXYD6, GABARAP, GABARAPL2, GADD45B, GAPDH, GBP1, GBP2, GDI2, GEM, GET3, GGT5, GINM1, GJA1, GLG1, GLMP, GLT8D2, GNG11, GNG12, GOLGA2, GOLIM4, GPM6B, GPNMB, GPX3, GPX7, GPX8, GREM1, GRHPR, GSN, GSTM3, GSTO1, GSTP1, GUCY1A1, H1-0, H2AJ, HACD3, HAS2, HCFC1R1, HDAC2, HDLBP, HES1, HIKESHI, HM13, HMGB1, HSBP1, HSD17B10, HSP90B1, HSPA1A, HSPA5, HSPB1, HSPB2, HSPG2, HTRA1, HTRA3, IAH1, ID3, IER3, IER3IP1, IFI27L2, IFI6, IFITM1, IFITM2, IFITM3, IGFBP4, IGFBP5, IGFBP6, IGFBP7, IKBIP, IL1R1, IL6ST, ILF2, ILK, IMPDH2, INHBA, ISG15, ISLR, ISOC2, ITGA1, ITGAV, ITGB1, ITGB1BP1, ITGB5, ITM2C, KANK2, KDELR1, KDELR2, KDELR3, KLF10, KLF9, KRTCAP2, LAMA4, LAMB1, LAMB2, LAMC1, LAMP2, LAMTOR1, LAPTM4A, LBH, LDHA, LEPROT, LGALS1, LGALS3, LGALS3BP, LHFPL6, LIMA1, LMAN1, LMCD1, LMF2, LMNA, LMO4, LOX, LOXL2, LPP, LRP1, LRPAP1, LRRC17, LSAMP, LTBP1, LTBP2, LUM, LXN, LY6E, MACF1, MAGED1, MAGED2, MAGEH1, MANBAL, MAP1B, MAP3K20, MAP4, MAP4K4, MARCKS, MCRIP1, MDK, MFAP2, MFAP4, MFGE8, MGP, MGST3, MICOS10, MICOS13, MIF, MLF2, MMADHC, MMP1, MMP11, MMP14, MMP2, MORF4L1, MORF4L2, MRC2, MRFAP1, MRPL27, MRPL32, MRPL51, MSRB3, MT1E, MT1M, MT1X, MT2A, MVP, MXRA5, MXRA8, MYADM, MYC, MYH9, MYL12B, MYL6, MYL6B, MYL9, MYLK, MYO1B, NAP1L1, NBDY, NBL1, NCKAP1, NDUFA11, NDUFA12, NDUFA13, NDUFAF3, NDUFB11, NDUFB4, NDUFB6, NDUFB7, NDUFC2, NDUFS4, NDUFS5, NDUFS6, NDUFS8, NEDD8, NEXN, NFIB, NFIC, NID1, NME1, NNMT, NOTCH3, NR2F1, NR2F2, NR4A1, NRBP1, NREP, NRP1, NSRP1, NTM, NUCB1, NUCB2, NUCKS1, NUDC, NUPR1, OAT, OAZ2, OLFML1, OLFML2B, OLFML3, OS9, OST4, OSTC, P4HA1, P4HA2, P4HB, PALLD, PAM, PARK7, PARVA, PBX1, PCOLCE, PDAP1, PDCD5, PDGFRA, PDGFRB, PDGFRL, PDHB, PDIA6, PDLIM1, PDLIM2, PDLIM3, PDLIM5, PDLIM7, PDPN, PEBP1, PFDN4, PFN2, PGAM1, PHB2, PHLDA1, PHLDB1, PHPT1, PIGT, PKIG, PKM, PLAC9, PLAT, PLAU, PLD3, PLEKHA5, PLIN3, PLOD1, PLOD2, PLPP1, PLPP3, PLS3, PLTP, PLXDC2, PMEPA1, PMP22, PODN, POLR2F, POLR2G, POLR2L, POMP, POSTN, PPFIBP1, PPIB, PPIC, PPP1R12A, PPP2R1A, PRDX2, PRDX4, PRDX6, PRELP, PRKG1, PRMT1, PRNP, PRRX1, PRSS23, PSMA1, PSMA2, PSMA3, PSMA4, PSMA7, PSMB1, PSMB2, PSMB3, PSMB5, PSMB6, PSMB7, PSMC1, PSMC3, PSMC5, PSMD7, PSMD8, PTGDS, PTGR1, PTK7, PTMS, PTPA, PXDN, PYCR1, RAB13, RAB1A, RAB2A, RAB31, RAB34, RAB7A, RABAC1, RACK1, RAI14, RARRES2, RBFOX2, RBM3, RBMS1, RBMS3, RBP1, RBX1, RCN1, RCN3, REXO2, RGS16, RGS3, RHOA, RHOBTB3, RHOC, RIN2, RNASE4, RNASEH2C, RND3, RNF181, RNF7, RNH1, ROMO1, RPLP0, RPN2, RPS27L, RRBP1, RSU1, RTL8A, RTL8C, RTRAF, RUNX1, RWDD1, S100A13, S100A16, S100A6, SAR1A, SAT2, SBDS, SCARB2, SCPEP1, SDC2, SEC11A, SEC13, SEC23A, SEC31A, SEC61A1, SEC61B, SEC61G, SEC62, SEC63, SELENOF, SELENOM, SELENOP, SELENOS, SELENOW, SEM1, SEPTIN11, SEPTIN7, SERF2, SERINC3, SERPINF1, SERPING1, SERPINH1, SF3B6, SFRP2, SGCB, SGCE, SGIP1, SH3BGRL, SH3PXD2A, SHC1, SKP1, SLC25A3, SLC25A6, SLC38A2, SLC39A1, SLC39A13, SLC39A6, SLC39A7, SLC44A1, SLIRP, SMIM3, SNAI2, SNRPB2, SOD2, SOX4, SPARC, SPARCL1, SPATS2L, SPCS2, SPON1, SPON2, SPRY1, SPTBN1, SPTSSA, SRP14, SRPRB, SRPX2, SSB, SSPN, SSR2, SSR3, ST13, STAT2, STEAP1, STMP1, STOM, STOML2, SULF1, SUMO2, SURF4, SVIL, TACC1, TAGLN, TAGLN2, TAX1BP3, TCEAL3, TCEAL4, TCEAL8, TCEAL9, TCF21, TCF4, TDO2, TFPI, TGFB1I1, TGFB3, TGFBI, TGM2, THBS1, THBS2, THY1, TIMM13, TIMM8B, TIMP1, TIMP2, TIMP3, TMED1, TMED10, TMED2, TMED3, TMED9, TMEM109, TMEM14C, TMEM167A, TMEM176A, TMEM176B, TMEM204, TMEM205, TMEM208, TMEM230, TMEM258, TMEM43, TMEM45A, TMEM50A, TMEM59, TMEM9, TMEM98, TMSB10, TNC, TNFAIP6, TNFRSF12A, TNS1, TPI1, TPM1, TPM2, TPM4, TPPP3, TRIP6, TRMT112, TSC22D1, TSHZ2, TSPAN4, TSPAN9, TTC3, TUBA1A, TUBA1B, TUBB, TUBB6, TWSG1, TXNDC15, TXNL1, UACA, UBB, UBE2E1, UBE2L6, UBXN4, UGDH, UNC5B, UQCRC1, UQCRQ, VAMP5, VCAM1, VCAN, VCL, VDAC2, VGLL4, VIM, VKORC1, VMP1, VPS25, VPS28, WASL, WDR13, WDR45, WDR83OS, WLS, YIF1A, YIPF2, YIPF3, YIPF5, ZBTB20, ZEB1, ZFHX3, ZFP36L1, ZNHIT1

Column: can-23-1183_supplementary_table_5_suppst5.xlsx-collection-Supplementary_Table_5_The_summary_of_gene_signatures_used_in_the_study
Genes (84): ABL2, ADAMTS1, ADH1B, ANXA1, APOE, ARC, BDKRB1, C3, CCDC80, CCL2, CCN5, CEBPB, CEBPD, CFD, CILP, CLU, CPE, CXCL1, CXCL12, CXCL14, CXCL2, CXCL8, DPT, DUSP1, EFEMP1, EMP1, FBLN1, FBLN2, FBLN5, FBN1, FGF7, FOSB, FSTL1, GFPT2, GPRC5A, GPX3, GSN, HAS1, HAS2, IGF1, IGFBP6, IL6, ITM2A, JUND, KDM6B, KLF4, LMNA, MCL1, MEDAG, MFAP5, MGST1, MT1A, MT1E, MT1X, MT2A, MYC, NAMPT, NFKBIA, NNMT, NR4A1, NR4A3, OGN, PI16, PIM1, PLA2G2A, PLAC9, PNRC1, PTGDS, PTX3, RASD1, RGCC, S100A10, S100A4, SGK1, SOCS3, SOD2, SRPX, THBS1, TNFAIP6, TNXB, TPPP3, UAP1, UGDH, ZFP36

Column: can-23-1183_supplementary_table_5_suppst5.xlsx-collection-Unnamed_1
Genes (16): ACTA2, BGN, CALD1, COL10A1, CST1, CTHRC1, GRP, HOPX, IGFBP7, INHBA, MMP11, MYL9, POSTN, TAGLN, TPM1, TPM2

Column: can-23-1183_supplementary_table_5_suppst5.xlsx-collection-Unnamed_3
Genes (59): ABL2, ADH1B, ALOX5AP, ANXA1, APLP2, APOC1, BTG1, C1QA, C1QB, CAPG, CD44, CD52, CD74, CDC42SE1, CEBPB, CFD, CLU, CTSL, CTSS, CXCL2, DUSP1, EML4, EMP3, FCER1G, G0S2, GADD45B, GPC3, GPX3, HLA-DQB1, HLA-DRB1, HLA-DRB5, HSPH1, ID2, IL6, JUNB, KDM6B, LAPTM5, LITAF, LMNA, LTBP4, LYZ, MCL1, MFAP4, MMP19, MT1E, MT1X, MYADM, NFKBIA, PLAC9, PLAUR, PTGDS, SERPINE1, SFTPC, SLC38A2, SLPI, TSPAN18, TYROBP, UAP1, ZFP36L2

Column: can-23-1183_supplementary_table_5_suppst5.xlsx-collection-Unnamed_4
Genes (104): ACTA2, ADAM19, AGPAT4, ALPL, ARF4, ARL4C, BGN, BMP1, BTN2A1, CALCRL, CALD1, CCNB1IP1, CCT2, CNN1, COL18A1, COL3A1, COL5A3, CREB3L1, CRISPLD2, DAAM2, DACT1, DDIT3, DYNC1H1, ECHDC1, FAT1, FMNL3, FOXS1, GAN, GGT5, GHITM, GNL3, GTPBP2, HAPLN3, HBEGF, HEY1, IGF2R, INHBA, INTU, KCNE4, KCTD15, KITLG, KLF7, KLF9, LGMN, LRP4, LRRC49, MAGED2, MMP16, NAV1, NGF, NOTCH3, NPTXR, NREP, NT5DC2, NTN4, NUAK1, OLFM2, OLFML2B, P4HA2, PAFAH1B1, PALM2AKAP2, PAPPA, PATZ1, PCDH1, PHLDB2, PKNOX2, PLEKHG2, PLPPR4, POSTN, PRPS1, PTBP3, REM1, RNF152, RSU1, S100A3, SASH1, SCG2, SDC2, SEPTIN4, SERPINH1, SETD5, SLC30A3, SLC36A1, SLC7A11, SNAI2, SORBS2, SPARC, SPEN, SPRYD7, SRXN1, STON1, SULF2, TAGLN, TDG, TENM2, TET3, TNS3, TRIM16, TUBD1, UNC5B, VCAN, WARS1, WNK1, ZNF469

Column: can-23-1183_supplementary_table_5_suppst5.xlsx-collection-Unnamed_5
Genes (42): ALPL, CCNB1IP1, CDH13, COL3A1, COL5A3, CORO2B, CUX1, DACT1, DDIT3, DSE, FAT1, GTPBP2, IL33R, INHBA, KCNE4, KITLG, KLF9, KLHL20, KLHL5, KPNB1, LRRC49, NAV1, NOTCH3, NREP, NT5DC2, OLFM2, PAFAH1B1, PAPPA, POSTN, PTER, SCG2, SLC35A4, SLC7A11, SORBS2, SULF2, TENM2, TMEM267, TNS3, TRIM16, TSTD2, USB1, WARS1

Column: can-23-1183_supplementary_table_5_suppst5.xlsx-collection-Unnamed_6
Genes (5): HES1, HES4, HEY1, HEY2, HEYL

Column: can-23-1183_supplementary_table_5_suppst5.xlsx-collection-Unnamed_7
Genes (51): ADAMTS2, ADGRA2, ADGRL4, AEBP1, ANGPTL2, ANTXR1, AXL, CALHM5, CCDC80, CCN4, CD248, CD93, CDH11, COL15A1, COL1A2, COL3A1, COL5A1, COL5A2, COL6A2, COL6A3, COL8A1, CRISPLD2, DCN, ECM2, EDNRA, FBN1, FILIP1L, FSTL1, GGT5, GLT8D2, HEG1, HSPA12B, ITGA11, JCAD, LAMA4, LRRC32, MMP2, MSRB3, MXRA8, NID2, OLFML1, OLFML2B, PCOLCE, PDGFRB, PODN, RUNX1T1, SPARC, THBS2, THY1, TSHZ3, VCAN

Column: can-23-1183_supplementary_table_5_suppst5.xlsx-collection-Unnamed_8
Genes (16): ACKR3, ANGPT2, ANGPTL4, CD34, CDH6, COXFA4L2, DLL4, ENPEP, ESM1, FLT1, FLT4, KDR, SEMA5B, TEK, TIE1, VEGFA

Column: can-23-1183_supplementary_table_5_suppst5.xlsx-collection-Unnamed_9
Genes (34): ACTC1, ASB2, CASQ2, CSDC2, DACT3, DBNDD2, DES, DNAJB5, FBXL22, FLNC, IL17B, ITGA8, ITIH3, JPH2, KCNMA1, LDB3, LMOD1, MUSTN1, MYOCD, NCS1, NKD1, NTRK3, PDLIM3, PLN, PPP1R14A, RASL12, SCUBE3, SMTN, SYNM, SYNPO2, TGFB1I1, TPM1, TPM2, WFDC1

Column: can-23-1183_supplementary_figures_suppsf.pdf-2-Unnamed_0
Genes (7): ADGRE5, APP, CDH5, CSPG4, ESAM, F11R, OCLN
